Paper: PMC6054746
Gene lists read by software from the paper's tables and supplementary files (Rummagene). Names were converted to human gene symbols, whatever the organism studied; row order is not kept.

Column: 13073_2018_566_MOESM2_ESM.xlsx-Sheet1-Unnamed_4
Caption: screened for rare, predicted deleterious variants in 11 known risk genes for PAH and **2**  Table S4. Variants in known CHD risk genes. (XLSX 46 kb)
Genes (78): LTBP1, BBS7, PRDM1, SMARCA4, BBS10, PRICKLE1, EFTUD2, SHH, PEX1, DYNC2I1, NSDHL, ECE1, MKKS, RAB23, INVS, CNTRL, FOXC2, ROBO1, NOTCH1, NOTCH2, MYH6, BBS4, KMT2D, ACVR2B, ABCC9, MAP2K1, NEK1, BICC1, BBS5, ROR2, JAG1, NSD1, LRP2, DNAH5, PITX2, BBS2, PTEN, CHD7, DRC1, IFT140, COL1A2, PTPN11, EVC2, NF1, CCDC39, FBN2, PDE2A, PLOD1, NDST1, ADAMTS6, TSC2, KIF7, DNAAF2, TBX20, NIPBL, FLNA, EOGT, RAI1, COL2A1, CHD4, NKX2-6, DYNC2H1, TSC1, DOCK6, FBN1, LRP1, CCDC40, CPLANE1, SMS, ELN, MMP21, NEK8, CXCR4, RAF1, CREBBP, TMEM67, PEX13, FREM2

Column: 13073_2018_566_MOESM1_ESM.docx-0-Gene
Caption: An overview of the experimental design and workflow is provided in Additional file **1**  Figure S1. Study overview. Figure S2. Depth of sequencing coverage for SOX17. Figure S3. Gene-based association analysis using in-house controls. Figure S4. SOX17 target gene expression in murine E14.5 developing heart and human adult pulmonary aortic endothelial cells. Figure S5. Gene ontology analysis of SOX17 target genes harboring PAH-CHD patient-derived rare deleterious variants. Table S1. List of known PAH and CHD candidate risk genes. Table S2. Variants in known PAH risk genes. Table S3. Enrichment analyses in European cases and controls. Table S5. Enrichment analysis for SOX17 target genes. Table S6. SOX17 target gene variants and gene expression rank. Table S7. De novo variants. Table S8. List of all rare de novo variants in pediatric-onset PAH-CHD trios (n=60). (DOCX 2.05 mb)
Genes (31): THOC6, SOX17, TCP11L1, KIT, ABCA4, ALG1, COG7, ADA, PALLD, MUSK, RDX, LOXHD1, PELO, RARG, TPO, MMEL1, STAP1, TJP3, RICTOR, VANGL1, SBNO2, PTGR2, ATL3, KLHDC9, MOB3A, PFKFB2, BZW2, SIRT3, DMBX1, PWP2, BAZ1B

Column: 13073_2018_566_MOESM1_ESM.docx-2-Gene
Genes (7): TBX4, SMAD9, CAV1, BMPR1A, ENG, BMPR2, BMPR1B

Column: 13073_2018_566_MOESM1_ESM.docx-6-Gene_symbol
Genes (133): SAMHD1, DHX38, TM4SF20, SPRED2, FTSJ3, KLB, PHF12, LAMC1, SIRT2, GIPC2, MED6, EPHB4, HBP1, USP5, PTPRK, ASPH, ITPR3, ETFDH, LEPR, LAMA4, PNPLA6, WNK1, ATP7B, ANK3, PRICKLE1, CHST9, MCAM, MKKS, A4GNT, PPL, SOD1, TBC1D10B, POLG, SMARCAL1, PTMA, SLC4A9, SMARCA2, EGF, NF1, PRDM1, LIPG, SEC23IP, BZW2, SOX17, TBC1D24, REV3L, SLC2A4, MYEF2, TEAD4, PANK1, SELP, EPC1, NR5A2, COL27A1, ETV1, CLCN5, SEC24B, MSH2, PITX2, POFUT3, SLC16A13, RBM28, SLC1A3, TCF4, ABCC1, CCDC50, GLIPR1, TSEN2, MME, STARD13, SLC38A12, NUP35, WRN, C9, LLGL1, ATG10, SMYD4, RYR2, MEIS1, LAMA1, PHYH, ALG3, MELTF, ARHGAP10, FRZB, CASD1, LZTR1, PSMC4, BBS5, UPP1, ABCC4, BAZ1B, PGS1, CAPN7, DIMT1, VANGL1, TOP1, CNN3, NDRG3, MITF, SLC8A1, DYNC2I2, OPA3, EMB, OSGEPL1, PHLDB2, THYN1, ENC1, SH3TC2, GAB1, MYH2, ALS2, THBS1, KIF21A, ROBO2, VIM, PRKCSH, TMEM70, EP300, THRSP, GPSM2, EZH1, PTPN14, CCT6B, NSMAF, LIPH, LIFR, PCOLCE2, ATE1, SNX6, MAT2A, RPS25, PPIL4

Column: 13073_2018_566_MOESM1_ESM.docx-8-Gene
Genes (58): CLMP, EDNRB, LIN7A, DBF4B, PLAG1, NOB1, PPP1R13L, SCAF11, DCAF12, FOXD3, GDPD4, BRD10, NUDCD1, MCM3AP, LOXL3, SPMIP4, EID1, FARSA, AFF2, ADAMTS1, DNMT3A, GPR174, CNTLN, DNAH5, NOTCH1, L1CAM, TBX4, IMMT, BRWD3, EIF2AK4, SS18, EXOC6B, SRC, ELL, ABCA3, FCN2, MYO5C, BROX, SLC6A17, WDFY4, PCARE, PTPN11, MBTPS1, FA2H, NVL, C3orf18, FAM149A, CD22, CMYA5, KIF24, ZNF146, PHF20L1, H1-2, CHRNA4, TOR1B, RASA2, PRMT2, MN1
